Paper: PMC4068100
Source: Rummagene, which extracts columns of genes from supplementary tables. Genes are given as human symbols even where the study used another organism, and not in the table's order.

Column: BMRI2014-623078.nxml--Transcription_factor
Caption: coTFBSs using Match. The occurrence of putative transcription factors of miR-122 is listed in **Table 1**  Putative transcription factors regulating miR-122 gene. The bold items indicate the experimental-supported TFs. PCC represents the Pearson's correlation coefficient between each TF-encoded gene and miR-122ELF1MAFBTBX5RARBCDX2GATA1SMAD3HNF4ASOX5SPI1ESR2MAZMYOD1PITX3ING4FOXA2CRXFOXA1ESRRACEBPEHNF1ANEUROD1ONECUT2IRF7POU1F1DBPCEBPGRELATF4HOXA7E2F1ATF5
Genes (17): ING4 TBX5 MAFB ONECUT2 DBP ATF5 E2F1 IRF7 SPI1 ESRRA HOXA7 PITX3 CEBPE POU1F1 MAZ GATA1 SOX5

Column: BMRI2014-623078.nxml--Gene
Genes (27): DBP ESRRA CDX2 IRF7 CEBPG E2F1 ATF5 ONECUT2 SOX5 CEBPE MAFB CRX POU1F1 MYOD1 ING4 ESR2 MAZ HOXA7 TBX5 ELF1 NEUROD1 GATA1 REL ATF4 SPI1 SMAD3 PITX3
